Paper: PMC8505554
Gene lists read by software from the paper's tables and supplementary files (Rummagene). Names were converted to human gene symbols, whatever the organism studied; row order is not kept.

Column: 40348_2021_Article_125.nxml--Mutated_gene
Genes (5): CBL KRAS NRAS PTPN11 RRAS2
